Paper: PMC8451154
Source: Rummagene, which extracts columns of genes from supplementary tables. Genes are given as human symbols even where the study used another organism, and not in the table's order.

Column: 13148_2021_1156_MOESM2_ESM.xlsx-Gene_List-List_of_Genes_enriched_with_high_5hmC_CpGs
Caption: of high 5hmC sites as a proportion of those measured ranged from 1.4 to 5**2**  Additional file 2. Gene List: List of genes with a high proportion of represented probes being hyperhydroxymethylated. Gene name, number of probes for each gene represented in the EPIC array, number of probes that qualified as high 5hmC and the calculated percentage. Results of GREAT analysis: Results of submitting the coordinates of the high 5hmC loci to Genomic Regions Enrichment of Annotations Tool (GREAT) analysis. Terms associated with biologic process, cellular components and molecular function are included as well as P value and FDR Q-Values
Genes (470): CTNND2 GAB2 TMCC1 DLG2 NTM GLIS3 FARS2 SH3PXD2A PKP4 TAB2 BICD1 OPCML MSI2 ENOX1 FOXO3 LYST PICALM CTNNA2 NCALD DICER1 CRIM1 CADM1 TRAPPC9 SDK2 RASSF8 ST3GAL1 PTPRK SPRED2 CAMK2D ELMO1 LRIG1 NCKAP1 EPS8 UBASH3B EXOC4 ANK2 SPIDR SLC8A1 QTMAN TRIM2 ATG10 ARID5B TRPS1 ZEB2 DTNB ARHGAP22 RASA3 PEX7 NPAS3 CREB3L2 GPD2 PTPRJ WAC JAZF1 ARHGAP10 GNG2 NRXN1 CACNA1C NOS1AP LYN TIAM1 SOX5 MAML2 ZNF827 PTPRG SPATS2L PRKN CYTH1 IGF1R STARD13 INPP4A EPB41L2 NLGN1 MAD1L1 SMG6 PPFIBP2 TNPO1 OSBPL9 CCDC6 SGK1 ZFHX3 KLF12 ARHGAP15 SH3RF1 PRKCE SNX29 GRID1 CELF2 NHSL1 MAN1C1 RPTOR CPQ KALRN TCF7L2 FARP1 KLHL29 TIMP2 CACNA2D3 DSCAML1 MAPKAP1 NRXN2 PPP2R2B ARID1A GPC6 CRADD MAML3 SORBS1 PMEPA1 CCNY ABCA1 SORL1 ST6GAL1 DLGAP1 WDFY2 AGAP1 MEF2C PDE4D MSRA ABTB2 KLF7 SIPA1L1 RERE GALNT7 ANKS1A CMIP NCAM1 RBMS1 NFIB ZCCHC7 GNG12 PRKCH FGGY BACH2 AOPEP TNIK APBB2 RUNX1T1 AKAP13 PDE4B DTNBP1 MARK3 TMEM131 MAP4K3 ITSN1 CYRIB MAP3K20 KIF13A FNIP2 DNMT3A DIP2B MEGF11 DAAM1 EIF4G3 PARD3 DNM3 SSH2 HIVEP2 PSD3 ANKRD55 SLC9A9 PBX1 MED13L C1orf21 USP6NL LIMCH1 PHLPP1 SGMS1 GNAS PTPN14 DAB2IP DLC1 PLXNA2 ZBTB20 PCCA ATP1A1 RCAN1 KIAA1217 ITPR1 SHOC2 HDAC9 TBC1D22A SLC12A8 CDKAL1 PRDM2 UBE2E1 GNAQ HIVEP3 ANKRD44 STK24 GALNT2 SENP6 VPS13D AFAP1 RALGPS1 FHIT TSPAN5 PLEKHA5 BTBD9 PLCB1 EBF1 AFF3 CHST11 SYNE1 TRIO PPP2R5E CTIF FYN NFIA SVIL MFHAS1 FAM110B NAV1 TPD52 ECE1 PLCE1 SCHIP1 CSGALNACT1 NAV2 CRTC3 ANO6 RANBP9 AUTS2 MAGI1 RBMS3 FAF1 MBNL2 PLCL2 TOM1L2 PLXNA4 UBR5 RUNX1 DST SHB TCF4 ITPK1 RAB31 GABBR1 DCLK2 CERS6 ZSWIM6 MPRIP VTI1A ZRANB1 SH3BP2 ROR1 RAPGEF1 NSMCE2 TANC1 ABL1 PREX1 AKAP6 EPHB2 PTK2 DIP2C DYRK1A MITF ASAP1 APP MAGI3 CUX1 SYN3 STK39 NCOR2 ANK3 TTLL5 DENND1A APBA2 ALK CTBP2 PRKCA ST3GAL3 FILIP1L WWOX LDLRAD3 ME3 SNX9 LDLRAD4 ZBTB38 MKLN1 NCK2 SH3BP4 DOCK9 NEBL SMAD3 MBP SSBP3 ACVR1 MRTFA RTN4 LRFN2 FOXN3 MAP2K4 LRCH1 GMDS SORBS2 NRCAM SLC1A2 ZDHHC14 ASPH PACSIN2 GOLIM4 RAD51B FAM53B SPTBN1 MBNL1 TOX MAGI2 PTPRN2 ITPKB ZFAND3 WWTR1 SIK3 SASH1 ABLIM1 CORO2B LRRFIP1 SRGAP1 FNDC3B NR3C1 MACF1 AFF1 TCF7L1 ANKRD11 ADD3 RBFOX2 CAMTA1 RXRA NCKAP5 FRY PITPNC1 ETV6 RGS12 DTNA CDK14 SYNE2 TNKS PAG1 ERC2 ZNF438 SLX4IP ATXN7 STIM1 WASF2 EPC1 CORO1C ERC1 KIF26B EEFSEC EHBP1 SDCCAG8 BMPR1A GFOD1 MAP4K4 COL27A1 ARID1B ZNF608 LIMS1 ATXN1 MED12L UVRAG SEMA6A SKI RORA SMYD3 RAI1 TBL1XR1 ZFPM2 THADA FMNL2 RGL1 BABAM2 PPP2R2A ABHD2 MEIS2 ZHX2 KCNMA1 PUM1 ARHGAP26 SPATA13 MGLL CHD2 TSHZ1 UST NTRK2 TRIP12 SIL1 PBX3 JARID2 SETBP1 HDAC4 RGS3 AKT3 PPP3CA ENAH BCAT1 FOXP1 PIP4K2A IQSEC1 NSD3 GAB1 TCF12 SND1 CACNA2D1 MTMR3 NIN JMJD1C GRIK4 CDK6 PTPRM FRYL ROBO1 PDLIM5 OSBPL3 SLC22A23 TTC7A HIPK2 PLXDC2 BCAS3 SH3RF3 TENM4 RAPGEF4 ADK ZEB1 PDE7B STX8 ZNF423 FTO ADARB1 WIPF1 CHD7 TEAD1 RNF19A LRBA VOPP1 ARHGEF3 TTC7B LPP MCC GRK5 CREB5 MLLT10 PPP1R9A CLSTN2 AHR NCOA2 LHFPL2 EXT1 STAG1 TNS3 ZBTB16 CHN1 CD44 DGKI ITPR2 MTSS1 PALLD ZMIZ1 RASAL2 SAMD4A ANTXR1 DOCK4 ESRRG PDGFC LCOR XYLT1 UTRN VGLL4 FRMD4A TBC1D5 PKNOX2

Column: 13148_2021_1156_MOESM3_ESM.xlsx-DHMR_Genes-Gene
Caption: tested the high 5hmC sites for differential hydroxymethylation between tumor and non-tumors (n = **3**)  Additional file 3. Great Analysis of DHMRs: Results of submitting DHMR loci to GREAT analysis. DHMR Genes: Results of linear model testing for sites of differential hydroxymethylation between tumor and non-tumor samples. Data includes the associated genes, relation to island, chromosomes, logFC and adjusted P value
Genes (492): EIF4E CFLAR CPNE1 KIF6 FOXP1 BORCS5 MIDEAS BIRC6 STAU2 CD2AP PSMD13 MT2A FARSB TCF12 ARHGAP24 RGS16 FABP3 BCL2L1 CPA5 SMAD1 ATG16L1 CPM CAMTA1 ILRUN RCSD1 WAPL GPR39 ATP2C1 ACOT11 NIPAL3 WNK1 GHITM TM9SF3 CDC42SE2 IFNGR1 CSDE1 NCOA4 PAG1 UBL3 C7orf57 FYN ENAH TSC1 KIF17 KLF3 HADH B3GALT4 ANKRD44 COA1 RNF125 CLASP1 MTHFD2L MTMR2 FAM168A DIDO1 ZNF91 UBALD1 G3BP2 GASK1B PPP2R3A NFKBIZ NT5C3A RAB32 KLF7 NCAM2 CHLSN PHKB NHSL1 EPS15 ANTXR2 SLC40A1 NOP14 PBRM1 SCAMP1 GBE1 RAP2A MGA FNDC3B PDCD10 NEK3 KANK2 COTL1 NLK WAC FNIP1 UVRAG IREB2 ADIPOR2 KIRREL1 CDC14B FAM184A PRSS55 RAB14 AKAP9 THNSL1 CD58 SAMD4A LYL1 USP3 STAT5B SMTN PNOC ARL3 DDHD1 USP15 EIF4B RASA3 CD59 TLR2 SCEL NRXN1 SMYD2 CLEC11A KMT5B PDLIM5 POLR1F SMURF1 C7 MLLT3 MYADM ATG4C CDC42 ZNF776 CSGALNACT1 ACSS2 MYO1D PBX1 CD74 SCAI RAP1A PHF14 MKLN1 CDKN1C GALNT2 KSR1 PTEN CA13 RHOA TIPE2 TBC1D22A STT3B AFAP1L2 ARID5A NCOA2 HIVEP3 RAD51B PPP3CA AZI2 BMP2K AUTS2 MAX NFIB EP300 AGO3 RIPOR3 MGP HIPK2 RNASEH2A CDK18 MAML2 MAP4K5 SLC37A2 SH3RF1 SERBP1 ESYT2 TBL1XR1 FNIP2 PDS5B ATP11B NIPBL STX7 FCAMR MRPL38 SSH2 DUSP16 PPP6R3 TK2 BTBD9 CNMD TIMCC GTF3C3 ZFHX3 RALY GLG1 DYRK1A MSRA AFG1L CERT1 HIVEP1 CD164 AVIL DCAKD GNAQ STAT4 GAB2 TG WFDC1 SULF2 PPP2CA ZNF385A KITLG LIG4 ARRDC2 FBXW8 ST3GAL5 PSMA4 PTPRA RNF38 CCNY PPP1R10 RNF13 TDRP JARID2 TSPAN3 METRNL GLRX SASH1 CCDC6 PMS1 CSNK2A1 GNA12 GRAMD2B EMP2 SP3 ATL3 UNC5D BTBD7 USP45 JKAMP AHCYL1 KDM2A CRACR2A UBE2V2 ARHGEF7 ANKRD12 REV3L UBE2D2 HEATR5A OTUD7A GYPC MBP NEMP2 TMEM123 IGF1R ANP32A EIF4H SUSD6 SNX9 RBM47 STAU1 FRY GOLPH3 ANKRD11 AP1S3 DIPK1A ERC1 XRN1 BCLAF1 RBM14 PARD3 LPIN1 RTN4 MPP4 MBNL1 STXBP6 ICE2 CCDC71 RERE PTH1R NHLRC1 ASH1L GNB2 MTX2 RNF138 EXOC1 SPECC1 HNMT ATF6 KCTD14 ZNF44 CUL3 NSMAF MBNL2 FMNL2 ZFR TRIP12 ZCCHC14 KCTD18 KLF13 TRIOBP KLF11 SKP1 GALNT7 TAF5L MATN2 FMNL3 ACAP2 KCNN3 ZNF644 SMAD7 DOCK4 FAF1 TRAF3IP2 CD68 RPS6KA2 TMEM108 DNAJC2 ABHD2 SMC3 DNER CMSS1 RHEX RAD1 SLC9A9 TMEM121 VPS53 KMT2E ADNP STK4 NCALD SPTBN1 MACF1 CSNK1G3 MAPK14 RBM15 HSD17B8 HIF3A SNX5 TMEM64 KLF12 DNAJB6 ACSL3 HERC5 FHIT PRKD1 ATXN10 IFIT2 WDFY2 CCDC186 TNRC18 MAP3K1 DCUN1D3 PDE4D EEFSEC FBXL4 MTR CLIC4 RASAL2 ASAP1 SLC38A6 DGKE EGFR UACA DYNC1I2 HDDC2 CCDC88A TRAK2 SLC25A13 SMARCA2 HEBP2 DYM VHL PPARA ZC3HC1 MYO5C DENND2D GRM7 BRD7 PTPRJ RAB13 ZBTB20 COG3 TFDP2 PCGF3 SPP1 AFDN HPS1 CTNND2 CDYL TOP2A NRXN3 TCF7L2 MED13L TMPO RAP1GDS1 NEIL1 DIP2C PANX1 TMEM156 RASSF8 ZMYM2 GAB1 CCNL1 CMIP ABLIM1 AGPAT5 SFPQ AGO2 EBF4 MGAT4A SGMS1 ZRANB1 DIPK2A PREX1 CRTC3 MAST1 LHFPL2 BTBD1 NSMCE1 USP54 ZFAND3 HNRNPC MACROD1 MTMR9 MSL2 TTC38 PPP2R2B CYTH3 CUX1 UBE2E1 SFT2D2 LRCH1 PARP12 CHD1L SORBS1 EWSR1 GPM6A RBM33 NFIA PDE8A YTHDC1 SPIRE1 MRTFA KIF13B AGBL2 UBE2J1 AGFG1 MATR3 IRF2 AMD1 SHF SLC22A23 IGDCC4 GNAT1 FBXL3 NFATC4 SORCS2 RNF168 RAP1B ZNF710 TRAF5 ABCG1 HNRNPD GPRC5B NRP1 AK4 NRP2 PACSIN2 FBXL5 ABCA4 CDK5RAP2 APC2 CCSER2 SLC38A2 TCF7L1 IGF2BP2 MAP4K3 LAG3 DHX9 CAMK1D ZCCHC24 CBR4 PRKCE KAT6A TLK1 CNBP FOXN3 ME2 PSMA1 RAPGEF1 RGL1 PSAP POU6F1 DNAH11 GALNT10 IFI30 SZRD1 KAT5 LYN FOXO3 FGD4 ZBTB4
